Gene lists read by software from the paper's tables and supplementary files (Rummagene). Names were converted to human gene symbols, whatever the organism studied; row order is not kept.

Genes (23): TEAD4 CREB1 BDNF PHLDA1 ENTPD4 TCEAL1 YBX1 FOXO3 PIK3R1 IL6 SOX4 RPL6 FBXL2 XIAP NR4A2 NFKBIA PTEN FBXO22 TGFBR1 LATS1 GPRC5A NEK2 CDK6
Column: ijo-57-01-0021.nxml--Signaling_pathway
Caption: migration, cell cycle progression and drug resistance of esophageal (Table I) and gastric cancers (**Table II**)  Circular RNAs in gastric cancerBDNFIL-6FBXO22TEAD4Cyclin D1PI3K/Akt/mTORNFKBIAENTPD4p53, p21PI3K/AKT, JNKp21Cell cycle proteinsMYC/NOTCH1GINS4/Rac1/CDC42AKT1/mTORTGFBR1XIAPCDK6MAP7, AKT3NR4A2PTENNEK2RPL6FOXO3p27 Kip1GPRC5AFBXL2PIK3R1YBX1E-cadherin, CD44SOX4β-catenin/c-MycPHLDA1PTB, EIF4A3CREB1LATS1

Paper: PMC7252451
